Paper: PMC5004086
Gene lists read by software from the paper's tables and supplementary files (Rummagene). Names were converted to human gene symbols, whatever the organism studied; row order is not kept.

Column: ENEURO.0113-16.2016.nxml--Gene
Caption: analysis. Gene function and primer sequences of the genes of interest are presented in **Table 1**  PCR primer description and sequencesβ-ActinIL-1βIL-6IκBαCD11bHMGB1NLRP3CX3CR1TLR4
Genes (5): CX3CR1, HMGB1, IL6, NLRP3, TLR4
